Paper: PMC8120918
Source: Rummagene, which extracts columns of genes from supplementary tables. Genes are given as human symbols even where the study used another organism, and not in the table's order.

Column: 12974_2021_Article_2161.nxml--Gene
Caption: and sorted into collection tubes using FACS based on gating strategies described above (Fig. **1**)  Gene expression differences. RNA obtained from FACS sorted MDMs and microglia were compared between cell type, sex, and age. Estimated marginal means (EMM) were obtained following MANOVA to control for the combined variable when testing sex and age, and the EMMs were used for comparisons using T test (p) with, and without, false discovery rate (FDR) correction (q) using the two-stage step-up method of Benjamini, Krieger, and Yekutieli. Genes with fewer than 75% of samples testing below detectable threshold were not compared. Genes are organized based on affiliated function as previously described [12]. Significant p and q values were set to 0.05SexpM1 activationCD86FCGR1IL1bIL4RaTNFSTAT1SOCS3M2 activationARG1CHI3L3MANFMRC1PPAR훾STAT6TGFβ1ROSCYBBEPAS1HIF1aHMOX1IKBKBNFE212SOD1UCP2DebriscPLA2
Genes (16): ARG1 CD86 CYBB EPAS1 FCGR1A HMOX1 IKBKB MANF MRC1 ROS1 SOCS3 SOD1 STAT1 STAT6 TNF UCP2
